Paper: PMC4012344
Source: Rummagene, which extracts columns of genes from supplementary tables. Genes are given as human symbols even where the study used another organism, and not in the table's order.

Column: tacg-7-043.nxml--Gene
Caption: glucocorticoid receptor (GCR), the mineralocorticoid receptor (MCR), and the FK506 binding protein 51 (FKBP5) (**Table 1**)  Candidate genes, their locus and linkage data, and related risk human phenotypesCRHR1CRHR2MC1RMC2RMC3RMC4RMC5RNR3C1NR3C2FKBP5
Genes (10): MC1R CRHR2 MC5R MC3R MC4R NR3C2 MC2R NR3C1 CRHR1 FKBP5
